Paper: PMC10859772
Source: Rummagene, which extracts columns of genes from supplementary tables. Genes are given as human symbols even where the study used another organism, and not in the table's order.

Column: main.nxml-Table_2-Unnamed_0; main.nxml-Table_3-Factors
Genes (10): ATP5PF, F10, F11, F12, F2, F3, F5, F7, F8, F9
